Paper: PMC4710036 (part 3 of 3)
Gene lists read by software from the paper's tables and supplementary files (Rummagene). Names were converted to human gene symbols, whatever the organism studied; row order is not kept.

Column: 13148_2015_168_MOESM3_ESM.xlsx-P_vs_LS-Unnamed_28
Genes (1701): AAR2, ABCA3, ABCF3, ABHD10, ABHD16A, ABI1, ABI3BP, ABL1, ABLIM2, ABR, ABTB3, ACACA, ACADL, ACOT6, ACOT7, ACOX3, ACYP2, ADA2, ADAM30, ADAM33, ADAMTS10, ADAMTS14, ADAMTS2, ADAMTS9, ADAP1, ADARB2, ADCK5, ADD1, ADGRA1, ADGRB1, ADGRD1, ADGRG1, ADGRL1, ADRM1, AEBP1, AEN, AFAP1, AFF3, AGAP1, AGBL2, AGO1, AGO2, AGPAT1, AHCYL1, AHDC1, AHNAK, AHNAK2, AHRR, AIPL1, AK1, AKAP8, AKAP8L, AKR1B15, ALKBH2, ALOX5, ALPG, ALPL, AMMECR1L, AMOTL1, ANGPT4, ANGPTL6, ANKDD1A, ANKK1, ANKLE2, ANKMY1, ANKRD10, ANKRD11, ANKRD2, ANKRD34C, ANKRD39, ANKS1A, ANKS1B, ANO2, ANO9, ANPEP, AOPEP, AP1M2, APBB1, APC, APCDD1, APOF, ARAP3, ARF3, ARFGAP1, ARHGAP1, ARHGAP12, ARHGAP24, ARHGAP29, ARHGAP31, ARHGAP44, ARHGAP9, ARHGEF10, ARID5B, ARL13B, ARMH3, ARPP21, ARSG, ASAP2, ASB10, ASB14, ASB2, ASGR2, ASIC3, ASPSCR1, ATAT1, ATF6B, ATG14, ATG2B, ATG4B, ATG7, ATP11A, ATP1A2, ATP2A2, ATP4B, ATP5MC2, ATP6V0A2, ATP6V1C1, ATXN1, ATXN7L3, AURKB, B4GALNT3, B4GALNT4, BACE1, BACH2, BAD, BAG6, BAIAP2, BAIAP3, BANF2, BANP, BATF, BBC3, BBS2, BCAR1, BCL2L15, BCL9, BCL9L, BCO1, BDKRB2, BEND4, BID, BIK, BLCAP, BLOC1S1, BLOC1S4, BMERB1, BMF, BMP8A, BNIP3, BOC, BRD2, BRD4, BRD9, BRSK2, BTBD18, BTBD2, BTBD8, BTBD9, BTG3, BTNL2, C11orf58, C14orf93, C1QTNF2, C1QTNF7, C1orf115, C2CD2, C4orf50, C6orf136, C6orf47, C7orf25, CA13, CA5A, CA9, CABCOCO1, CABP1, CABP4, CABP7, CACNA1C, CACNA1G, CACNA1H, CACNA2D1, CACNA2D2, CACNB2, CACNB4, CALCOCO2, CALCR, CALHM2, CALHM3, CAMK1, CAMKK1, CAMLG, CAMSAP3, CAMTA1, CAND2, CANT1, CAP2, CAPN2, CAPRIN1, CAPZB, CARD14, CARS2, CASKIN2, CASQ1, CASZ1, CAT, CATIP, CATSPER1, CATSPERE, CBFA2T3, CC2D2A, CCAR2, CCDC136, CCDC150, CCDC167, CCDC40, CCDC57, CCDC68, CCDC85B, CCDC88B, CCDC88C, CCDC9B, CCHCR1, CCM2, CCN1, CCN2, CCND2, CCNF, CCNI2, CCNP, CCNT1, CCR6, CD28, CD58, CDC42, CDC42EP1, CDH1, CDH10, CDH12, CDH4, CDH9, CDHR2, CDHR4, CDK15, CDK18, CDK2AP1, CDK6, CDKN1C, CDYL, CELA2A, CELSR2, CEND1, CEP104, CEP57L1, CFAP100, CFAP65, CFAP74, CFAP91, CFAP92, CFB, CGA, CHADL, CHCHD1, CHCHD6, CHD5, CHFR, CHLSN, CHN2, CHORDC1, CHPF2, CHRNA6, CHRNG, CHST14, CHST8, CIART, CIITA, CILP2, CIMAP1C, CIMAP2, CIMAP3, CIMIP5, CKM, CLCC1, CLDN11, CLDN19, CLEC3A, CLN6, CLTC, CMIP, CMKLR1, CNRIP1, CNTN6, CNTNAP1, COG1, COL11A1, COL11A2, COL15A1, COL18A1, COL1A1, COL1A2, COL21A1, COL23A1, COL4A2, COL5A2, COL6A1, COL7A1, COL9A2, COL9A3, COLEC11, COMT, COPS3, COPS8, COQ10A, COQ3, COQ5, COX4I2, COX6B2, CPA1, CPA5, CPEB1, CPEB3, CPNE2, CPT1A, CR1L, CRAMP1, CREB5, CREBBP, CRIM1, CRISPLD2, CRK, CRLS1, CRTC1, CRY2, CRYGA, CRYGN, CRYL1, CS, CSF1, CSK, CSNK1A1, CSNK1G2, CSNK2B, CSPG4, CST6, CSTPP1, CTBP1, CTDP1, CTDSPL, CTNND2, CTNS, CTSG, CTSH, CTTN, CUL4A, CUL5, CUL9, CUX1, CUX2, CYFIP2, CYGB, CYP1B1, CYP27C1, CYP4F12, CYRIA, CYTH1, D2HGDH, DAO, DAPK3, DBN1, DCAF15, DCK, DCPS, DCT, DCTN4, DCUN1D2, DDAH1, DDAH2, DDX52, DDX54, DEAF1, DEF6, DEF8, DEFB124, DEFB135, DENND2A, DENND3, DGKD, DGLUCY, DHX16, DHX36, DIP2C, DIRAS1, DIS3L, DIXDC1, DLC1, DLG2, DLG4, DMAP1, DMKN, DMP1, DNAAF5, DNAH10, DNAH11, DNAH2, DNAH6, DNAJC11, DNAJC15, DNAJC27, DNALI1, DNASE1L2, DNMT3A, DNMT3L, DPEP1, DPH7, DPYSL2, DQX1, DRAXIN, DRC9, DROSHA, DSCAML1, DSG3, DSTN, DTNA, DTX4, DUS1L, DUSP22, DUSP5, DYNC1H1, DYNC1I1, DYRK2, DZIP1, EBF3, ECM1, EDN3, EDNRB, EEIG1, EFCAB12, EFNA2, EGFL8, EHMT2, EIF2B3, EIF3G, EIF3M, EIF4E, EIF4G1, EIPR1, ELFN1, ELFN2, ELL2, ELSPBP1, EMILIN1, ENTPD3, ENTPD7, EOGT, EP400, EPB41, EPB42, EPCAM, EPG5, EPHB4, EPHX1, ERBB3, ERCC1, ERI1, ERMAP, ERMN, ERN1, ESD, ESR1, ESRRA, ESYT2, EVA1A, EXOC3L4, EXOC6B, EXOG, EXPH5, EXT1, EXTL3, EYA1, F10, F3, FAAH, FADD, FAM110C, FAM110D, FAM131A, FAM13A, FAM171A1, FAM171B, FAM180A, FAM187B, FAM193A, FAM193B, FAM204A, FAM20C, FAM234B, FAM53A, FAM53B, FAM78B, FAM8A1, FARP1, FAXDC2, FBLIM1, FBLN1, FBN3, FBRSL1, FBXL19, FBXO21, FBXO27, FBXO31, FBXO32, FBXO40, FBXW8, FCHO1, FCMR, FECH, FER, FEZ1, FEZ2, FFAR2, FFAR4, FGD2, FGD4, FGF12, FGG, FHIP2B, FHL2, FILIP1, FIP1L1, FKBP11, FKBP1B, FKBP4, FLI1, FLOT1, FLRT2, FLT4, FMNL1, FMOD, FN3KRP, FOXI1, FOXK1, FOXK2, FOXS1, FREM2, FREY1, FRMD4A, FRMPD2, FSCN2, FSCN3, FSD1, FSTL1, FUT6, FUT8, FYB2, GABARAP, GABBR1, GABRA5, GABRG1, GAK, GALK2, GALNT12, GALNT15, GALNT2, GALNT9, GAPDH, GARIN3, GAS2, GAS7, GCC1, GCFC2, GCNT2, GEMIN5, GET4, GFPT1, GFRA3, GGT7, GIGYF1, GINS2, GJA8, GJB3, GJD3, GLI3, GLIS2, GLOD4, GLRB, GLT8D2, GMDS, GNA12, GNAS, GNG12, GNG7, GNPTG, GNRH2, GOLGA3, GOLM1, GORASP2, GPAT4, GPBAR1, GPD1, GPLD1, GPNMB, GPR137, GPR137B, GPR180, GPR20, GPR3, GPR37L1, GPR88, GPSM1, GPT, GPX1, GPX5, GPX7, GRAMD1B, GRAMD4, GREM2, GRIN2B, GRM4, GRPEL2, GSC2, GSDME, GSG1L, GSN, GSTCD, GTF2A2, GTF2B, GUCA2A, GUCY2C, GUK1, H1-0, H4C2, H4C5, HAPLN3, HAS1, HCAR1, HDAC4, HEPHL1, HEXIM1, HGF, HHAT, HHIPL2, HIC1, HILPDA, HIPK4, HK1, HKDC1, HLA-E, HLCS, HMGB1, HMGCS2, HNF4A, HNRNPUL1, HOOK2, HOXA10, HPCAL1, HRH1, HRH2, HROB, HSD3B7, HSDL1, HSPA1B, HSPA2, HSPB8, HSPBP1, HTR1D, HTR2A, HTRA1, HTT, HYI, ICAM5, ICMT, IDH3B, IER5, IFI27, IFNAR2, IFNLR1, IFT172, IGF1R, IGF2BP1, IGFBP1, IGFBP4, IGFBP5, IGFBP6, IGSF3, IGSF9B, IKZF1, IL10RB, IL17REL, IL18BP, IL1RN, IL20RA, IL22RA1, IL34, IL36RN, IL40, INPP5A, INSL3, INTS11, IPO7, IQCE, IQCF5, IQGAP3, IQSEC1, IQSEC3, ISYNA1, ITCH, ITGA6, ITGAE, ITGB3, ITIH5, ITLN1, ITPA, ITPK1, ITPKB, IYD, JADE2, JAKMIP1, JAKMIP2, JAKMIP3, JAM3, JCAD, JPH2, JPH3, JPT1, KALRN, KANK1, KANK2, KANK4, KANSL3, KATNIP, KCNE4, KCNIP1, KCNIP3, KCNJ12, KCNJ5, KCNK3, KCNK4, KCNMB3, KCNN3, KCNQ1, KCNQ2, KCTD14, KCTD5, KDM2B, KDM4B, KDM6B, KDM8, KIAA0232, KIAA0930, KIAA1614, KIAA1755, KIF12, KIF13B, KIF1A, KIF1B, KIF25, KIF26A, KIF26B, KIF5A, KIF5B, KIFC1, KIRREL3, KLF11, KLHL21, KLHL30, KLHL36, KMT5B, KRAS, KRT222, KRT77, KRT83, KRT85, KRTAP2-1, KXD1, LAMA5, LAMB2, LAMC3, LANCL2, LARGE2, LARP1, LARP4, LCN9, LDB3, LDHA, LDHD, LDLR, LDLRAD3, LDLRAP1, LENG8, LETM1, LGALS3BP, LGI2, LGTN, LHPP, LIAT1, LIG4, LIMD1, LIMS2, LIN9, LINGO3, LIPC, LIPE, LMBR1L, LMBRD1, LMNTD1, LMO4, LMTK1, LMTK2, LOC728392, LPIN3, LPP, LRP1, LRP1B, LRRC15, LRRC27, LRRC32, LRRC4B, LRRC59, LRRC73, LRRC8B, LRRFIP1, LSM4, LTBP1, LTBP3, LTN1, LUC7L, LY6G5C, LYPD3, LYSMD4, LZTS2, MACF1, MACROD1, MACROH2A2, MAD1L1, MAG, MAGEF1, MAGOH, MAML3, MAMSTR, MAN1C1, MANBA, MANEAL, MAP1B, MAP2K3, MAP3K20, MAP3K9, MAP4K1, MAP6D1, MAP7, MAP9, MAPK15, MAPK8IP3, MARCHF10, MARCHF2, MARCKSL1, MBNL2, MBP, MBTPS1, MC4R, MCF2L, MCM7, MDFI, MDFIC, MDH2, MECR, MED15, MEGF6, MESP2, METAP1D, METRN, METRNL, METTL27, MEX3D, MGAM, MGAT5B, MGMT, MGST1, MIA2, MIB2, MICA, MIEF1, MIER2, MINPP1, MISP, MMADHC, MMEL1, MMP14, MMP20, MOCS1, MOG, MON1A, MOV10L1, MPDU1, MPO, MPP3, MPP4, MPP7, MPPED1, MPRIP, MPZL2, MRAP2, MRC2, MRGPRE, MRGPRF, MRI1, MRM3, MRNIP, MROH6, MRPL21, MRPL33, MRPS18A, MRPS2, MSANTD1, MSRA, MTA1, MTARC2, MTERF1, MTERF4, MTFMT, MTG1, MTMR12, MTMR6, MTOR, MTSS1, MUC21, MUC4, MUC5B, MUC6, MXRA7, MXRA8, MYH11, MYH7B, MYH9, MYL3, MYL6B, MYLK2, MYO10, MYO15B, MYO16, MYO18A, MYO1C, MYO1H, MYO7A, MYO7B, MYOF, MYOM2, MYOT, MYRF, MYT1L, NABP2, NAV1, NAXE, NCCRP1, NCEH1, NCOR2, NDFIP2, NDRG1, NDST4, NDUFB8, NDUFC2, NDUFS2, NDUFS7, NDUFV1, NECTIN4, NEDD1, NEDD9, NEK3, NENF, NEU1, NEURL3, NFATC1, NFATC4, NFE2L1, NFIC, NFIX, NFU1, NHLH1, NHP2, NHSL1, NHSL3, NIPSNAP1, NISCH, NKD2, NLE1, NLRP12, NMNAT3, NMRAL1, NOB1, NOC2L, NOL10, NOS2, NOSTRIN, NOTCH3, NOTUM, NPB, NPFF, NPFFR1, NPM1, NPRL3, NPTX2, NQO1, NR0B2, NR1H4, NR2F1, NR2F6, NRAP, NRBF2, NRN1L, NRSN1, NRSN2, NRTN, NRXN2, NSUN4, NSUN7, NT5E, NTM, NTN1, NTN4, NTSR2, NUFIP2, NUMA1, NXN, OBSCN, OCLN, OGFOD3, OPCML, OR10V1, OR6A2, OR6S1, OSBPL5, OSBPL7, OSCP1, P2RX5, P2RX7, P3H3, P4HA2, PABPN1L, PAK5, PAK6, PALLD, PAM, PANK1, PAOX, PAPLN, PARD6G, PARP10, PARP12, PARP15, PAX5, PBK, PBX2, PCGF3, PCGF5, PCLAF, PCNX2, PCSK6, PDCD1, PDE11A, PDE1B, PDE4C, PDE4D, PDE7B, PDGFRL, PDIA5, PDLIM2, PDLIM3, PDLIM4, PDZRN3, PEAK1, PEBP1, PEBP4, PERM1, PFKFB3, PFKP, PGAM1, PGF, PGGT1B, PHACTR1, PHETA2, PHF13, PHLDA2, PHYHIPL, PIEZO1, PIGM, PIGS, PIK3R6, PIM1, PIMREG, PIP4K2A, PIP4P2, PIP5K1A, PITPNA, PITRM1, PKN1, PKP1, PLA1A, PLA2G4D, PLA2G5, PLA2G7, PLA2R1, PLCB2, PLCH1, PLD6, PLEC, PLEKHB1, PLEKHG3, PLEKHG5, PLEKHG6, PLIN1, PLIN5, PLLP, PLOD2, PLXNA1, PLXNA4, PLXNB1, PML, PNPLA2, PNPLA6, POFUT4, POLD3, POLE, POLR2A, POLR2C, POMGNT2, POMT2, POR, POU6F2, PPARGC1A, PPDPF, PPFIBP2, PPIL1, PPM1E, PPM1G, PPP1R13B, PPP1R1B, PPP1R3B, PPP1R3E, PPP2R2D, PPP2R3A, PRAG1, PRAMEF1, PRAP1, PRDM1, PRDM16, PRELP, PRG2, PRKACA, PRKAG2, PRKAR1B, PRKCZ, PRKN, PRKRIP1, PRL, PRM3, PRMT7, PROKR1, PROP1, PROSER2, PRR12, PRR15L, PRRC1, PRRC2A, PRSS27, PSD3, PSMB2, PSMB5, PSMC4, PSMD6, PSMD7, PSORS1C1, PSTPIP1, PTGDS, PTGER2, PTGFRN, PTGIS, PTK7, PTP4A3, PTPRE, PTPRF, PTPRG, PTPRN2, PURA, PUSL1, PVR, PWWP2B, PXDC1, PXDN, PYGO1, PYROXD2, QPRT, R3HCC1L, RAB11FIP3, RAB21, RAB34, RAB37, RAB3B, RAB3IL1, RAB4A, RAB4B, RAD54B, RADIL, RALGPS2, RAP1A, RAP1GAP, RAP1GAP2, RARA, RARRES1, RASA3, RASAL2, RASAL3, RASGEF1C, RASIP1, RASL10B, RASL11B, RASSF2, RASSF8, RAVER2, RAX2, RB1, RBFOX2, RBFOX3, RBM17, RBM19, RBM24, RBM28, RBM47, RBM5, RBMS1, RBP2, RBPMS, RCOR1, RCVRN, RDM1, REM2, RETREG1, RFC3, RFC5, RFFL, RFLNA, RFTN2, RFX4, RGL1, RGL2, RGMA, RGS14, RGS22, RGS9BP, RHBDF2, RHBDL2, RHBG, RHOU, RILP, RILPL1, RIMBP2, RIMS1, RIN2, RIOK3, RIT1, RIT2, RLBP1, RLN3, RND2, RNF111, RNF13, RNF144A, RNF180, RNF182, RNF185, RNPEPL1, ROBO4, ROPN1, RP1L1, RPA1, RPL22, RPL31, RPLP1, RPN2, RPP21, RPRM, RPS15, RPS6KA2, RPTOR, RPUSD3, RRAD, RREB1, RRM2, RRP12, RSAD1, RTBDN, RTKN, RTKN2, RTN3, RTN4RL2, RTP1, RUBCNL, RUNX3, RYBP, S100A16, SAAL1, SACK1D, SAE1, SAMD13, SART1, SBNO2, SBSPON, SCAP, SCN4A, SCNN1A, SCNN1B, SCOC, SCRT2, SDC4, SDCCAG8, SDHAF1, SDK1, SDK2, SEC14L1, SEC16A, SEC61A1, SECISBP2L, SECTM1, SELENBP1, SEMA3B, SEMA4B, SEMA5B, SENP3, SEPHS1, SEPHS2, SERP2, SERPINA6, SERPINB6, SERPING1, SETD1B, SETD3, SETD9, SFSWAP, SGCB, SGK1, SH2B2, SH2D2A, SH2D4A, SH3BP4, SH3PXD2A, SH3PXD2B, SH3RF3, SHANK2, SHF, SHISA4, SHTN1, SIAH3, SIDT2, SIGLEC12, SIGLEC7, SINHCAF, SIX5, SKAP1, SKI, SLC10A6, SLC12A4, SLC15A1, SLC16A11, SLC16A5, SLC17A1, SLC17A8, SLC25A37, SLC26A1, SLC27A2, SLC29A2, SLC2A2, SLC2A9, SLC35B3, SLC35F3, SLC38A10, SLC38A7, SLC39A11, SLC44A2, SLC44A4, SLC45A2, SLC45A4, SLC46A1, SLC49A4, SLC51B, SLC5A1, SLC5A12, SLC60A1, SLC6A20, SLC6A9, SLC7A10, SLC7A4, SLC7A5, SLC7A8, SLC8A3, SLC9A3, SLC9D1, SLFN12L, SLIT3, SLMAP, SLN, SLURP1, SMAD7, SMARCA5, SMARCD1, SMCO4, SMIM24, SMOC2, SMTN, SMURF1, SMYD2, SNED1, SNRNP200, SNTG2, SNX3, SNX8, SOD3, SORBS1, SORBS2, SORCS2, SORL1, SPATA20, SPDYC, SPEF1, SPG7, SPI1, SPIDR, SPINDOC, SPIRE2, SPNS3, SPRYD3, SPSB1, SRF, SRGAP3, SRI, SRM, SRP19, SRRT, SS18L2, SSBP3, SSH1, ST7, ST8SIA2, STAC3, STAP2, STARD13, STC1, STC2, STEAP1, STIM1, STK10, STK24, STK32C, STK40, STMN1, STOX2, STPG4, STX2, SUGP1, SULF2, SUMF2, SUN1, SUSD2, SV2C, SVIL, SYNE1, SYNE3, SYNGAP1, SYNGR1, SYNGR3, SYNPO, SYNPO2, SYT15, SYT7, TACC1, TACSTD2, TADA2B, TAF1B, TAF4, TAF5, TAFA3, TAP1, TAP2, TBC1D14, TBC1D21, TBC1D22A, TBC1D23, TBCD, TBX10, TCEA2, TCF19, TCF25, TCF3, TCOF1, TCP11L1, TDRD10, TDRP, TECPR1, TEF, TES, TFAP4, TFDP1, TFF2, TFF3, TGFBR2, TGFBR3, TGIF1, TGM2, TH, THBS1, THEM4, THEMIS2, THSD7A, TIMM44, TIMP2, TM4SF18, TM9SF4, TMCC3, TMEM11, TMEM119, TMEM120A, TMEM128, TMEM131, TMEM132C, TMEM14A, TMEM200A, TMEM212, TMEM237, TMEM240, TMEM243, TMEM25, TMEM263, TMEM39B, TMEM9, TMPRSS3, TMPRSS6, TNFAIP2, TNFAIP8, TNFSF11, TNK1, TNK2, TNKS, TNNT3, TNPO2, TNRC18, TNS2, TNXB, TOM1, TOMM20L, TP53BP1, TP53INP1, TPCN2, TPM4, TPO, TRAF4, TRAP1, TRAPPC12, TRAPPC9, TRARG1, TREH, TREML1, TREX1, TRIL, TRIM10, TRIM21, TRIM31, TRIM55, TRIM65, TRIO, TRIOBP, TRIT1, TRMT44, TRPM1, TRPM2, TRPM4, TRPM5, TRPV3, TRPV4, TRRAP, TSC2, TSC22D4, TSPAN14, TSPAN18, TSPAN31, TSPAN4, TSPAN5, TSPAN9, TSSC4, TTBK1, TTC33, TTC36, TTC39C, TTC7B, TTR, TTYH1, TTYH3, TUBGCP2, TXLNA, UBE2D1, UBE2E2, UBE2I, UBE2J2, UBE4B, UBXN2A, UCN3, UHRF1, ULK2, UMODL1, UNC5A, USP13, USP18, USP22, USP42, USP44, USP46, USP47, USP6NL, USP7, UVSSA, VARS1, VAV2, VEGFA, VEPH1, VGLL4, VIP, VNN1, VOPP1, VPS18, VPS37C, VPS37D, VPS39, VPS52, VSIG10L, VSIG2, VWA5B2, VWA7, VWCE, VXN, WARS2, WDFY4, WDR25, WDR37, WDR64, WDR70, WDR90, WIPI2, WNK4, WNT5B, WWC1, WWOX, WWP1, XAB2, XXYLT1, YIPF4, YPEL3, YTHDC1, YTHDF2, ZBTB12, ZBTB16, ZBTB20, ZBTB4, ZBTB9, ZC3H12D, ZC3H3, ZC3H7B, ZC3HAV1L, ZDHHC1, ZDHHC14, ZFPM1, ZFR2, ZFYVE21, ZKSCAN1, ZKSCAN7, ZMIZ1, ZMIZ2, ZMYND10, ZNF226, ZNF292, ZNF296, ZNF311, ZNF343, ZNF365, ZNF385A, ZNF396, ZNF423, ZNF445, ZNF490, ZNF500, ZNF577, ZNF580, ZNF583, ZNF589, ZNF598, ZNF611, ZNF652, ZNF678, ZNF681, ZNF766, ZNF83, ZNF844, ZNHIT6, ZSCAN10, ZSCAN18, ZSCAN20, ZSWIM4

Column: 13148_2015_168_MOESM3_ESM.xlsx-ES_vs_M-Unnamed_13
Genes (108): ADA2, ADAMTS2, ARID5B, BDKRB2, CABCOCO1, CACNB2, CARD14, CCDC68, CDH1, CDH5, CDK6, CFAP74, CKM, CREB5, CYP27C1, DEF6, DGLUCY, DNAJC11, DYNC1I1, ECHDC1, EIF3G, ESR1, EXT1, FAM20C, FBXO27, FCHO1, GCC1, GNG7, GPD1, GPR37L1, HIVEP3, HLCS, HOXA10, HROB, HSPA1B, ICAM5, IGFBP4, IGSF9B, KALRN, LAMB2, LENG8, LINGO3, LITAF, LRIT1, LRRC59, MACROD1, MAMSTR, MAP1B, MBP, MDFI, MGAM, MON1A, MSANTD1, NDST4, NFIC, NKD2, OR6S1, OSCP1, PAM, PANK1, PDLIM2, PDLIM3, PHACTR1, PIK3R6, PITPNA, PLA1A, PLCB2, PPARGC1A, PPP2R3A, PRKAG2, PROX2, PTPRN2, RARA, RASAL2, RASAL3, RBFOX3, REDIC1, RFLNA, RGS14, RHBDL2, RHOU, RIOK3, SCOC, SEMA4B, SEPHS1, SERPINB6, SH3RF3, SIX5, SKAP1, SLC25A23, SLC27A3, SLC44A2, SLC46A1, SLC7A5, SLC8A3, SPATA20, SPI1, STK32C, SYNE1, SYNE3, SYT1, TBC1D14, TPM4, TPO, TRAF4, TRAPPC9, TRPM2, VAPA

Column: 13148_2015_168_MOESM3_ESM.xlsx-ES_vs_M-Unnamed_28
Genes (88): ADCY7, AGAP1, ARRB2, AVP, CADM2, CCDC88C, CD6, CDC42BPB, CHI3L2, CLCN7, CLNK, CSGALNACT2, CTSW, CTTN, CWF19L2, DHX36, DIABLO, E2F2, EHD1, EMP2, FAM120B, FSTL1, GFPT1, GPRIN2, GRB10, GRIK2, HPN, IRF5, JUNB, KCNH4, KCTD5, KIF23, LGMN, LPCAT1, MAD1L1, MRPL45, NCALD, NCOR2, NDUFS8, NMUR1, NSFL1C, OGFOD3, PACRG, PDX1, PHACTR1, PIP5K1C, PLEK, PPFIA1, PRELP, PRKCZ, PRKD1, PRPF8, PTPN6, PTPRU, RAB3C, RADIL, RAP1GAP2, RARA, RBM33, RET, RFC2, RIPOR2, RPL29, RPTOR, SAR1B, SATB1, SDE2, SV2C, SYT17, TEKT3, TLNRD1, TMC6, TMEM132E, TNFRSF10A, TNFSF8, TNS3, TRAPPC9, TRIM37, TSPAN16, UTP3, ZBTB12, ZC3H3, ZDHHC14, ZFPM1, ZFYVE28, ZNF418, ZNF420, ZNF668

Column: 13148_2015_168_MOESM3_ESM.xlsx-MS_vs_M-Unnamed_13
Genes (494): ABHD10, ABI1, ABLIM2, ABR, ACACA, ACOX3, ACY3, ADA2, ADAMTS2, ADARB2, ADGRB1, ADGRD1, AGRN, AHSP, AKAP8L, ANGPT4, ANKK1, ANKS1B, APCDD1, APOA1, ARHGAP12, ARHGAP24, ARID5B, ARK2C, ASPSCR1, ATG5, B4GALNT4, BAIAP2, BANF2, BCL2L15, BCLAF1, BDKRB2, BEND6, BLOC1S4, BMERB1, BRD2, BRD9, BTBD17, BTBD18, BTBD8, BTNL2, C1QTNF2, C4orf17, C8orf74, CA5A, CA7, CABCOCO1, CABP7, CACNA1H, CACNA2D1, CACNB2, CALHM3, CAMKK1, CAPRIN1, CATSPER4, CCDC68, CCDC85B, CCN1, CCNH, CCZ1B, CD86, CDH1, CDH12, CDH13, CDH9, CDK6, CEP57L1, CFAP251, CFAP74, CGA, CGB8, CHAC1, CHIT1, CHLSN, CHN2, CHST10, CKM, CLCNKB, CLEC3A, CNTN1, COASY, COL11A2, COL23A1, COL6A3, COLEC11, COPS8, COQ3, COX7B2, CREB5, CRK, CRLS1, CRTC1, CUL5, CUX1, CUX2, CYFIP1, CYP27C1, CYP8B1, DAOA, DAPK3, DCPS, DCT, DCTN4, DEFB128, DEFB135, DEPDC5, DGLUCY, DHX36, DIS3L, DIXDC1, DLGAP1, DLK1, DNAH10, DNAH11, DNAH2, DNAH5, DNAH6, DNAI2, DNAJB12, DNAJC11, DNALI1, DYNC1I1, DYRK1A, EBF3, EEF1A2, EIF3G, ELSPBP1, EOGT, EPHX1, ERBB3, ERCC1, ERGIC1, ERI1, ESR1, EXT1, EXTL3, FAM110D, FAM171A1, FAM180A, FAM193A, FAM193B, FAM20C, FFAR4, FGF1, FGG, FKBP11, FLAD1, FLNC, FMOD, FOXI1, FREY1, FRMD1, FRMD4A, FRMPD2, FSCN2, GALK2, GALNT12, GALNT9, GARIN3, GAS2, GEMIN5, GINS2, GJA8, GJB3, GLDN, GNG7, GPBAR1, GPD1, GPR151, GPR162, GPR180, GPR20, GPR37L1, GPR45, GPSM1, GPX5, GRB10, GRIK5, GRM4, GUCY1A2, GUCY2C, HBZ, HDAC4, HEXIM1, HKDC1, HLCS, HMGCS2, HNF4A, HRH1, HROB, HSD17B2, HSPA1B, HSPA2, ICAM5, IFI27, IGSF9B, IL17D, IL18BP, IL1RN, IL34, IL40, IL5RA, IPO5, ITCH, ITGB4, IYD, JAKMIP3, JMJD1C, KALRN, KANSL3, KCNG2, KCNIP4, KCNN3, KCNT1, KDM4B, KIAA0232, KIAA1217, KICS2, KIF26A, KLK11, KRT14, KRT77, KRT80, KRTAP2-1, KXD1, LARP4, LCN9, LDB3, LGALS1, LGALS3BP, LIAT1, LIG4, LIMS2, LIPC, LMTK1, LRIT1, LRRC27, LRRC4B, LRRFIP1, LUC7L, LY6G6C, LY6G6D, MACROD1, MAML2, MAMSTR, MAP1B, MAP3K13, MAPT, MAST2, MBP, METRN, METTL27, MGAT5B, MIDN, MIEF1, MIMS2, MMEL1, MMP14, MMP26, MOCS1, MON1A, MORN1, MOV10L1, MPP4, MTERF2, MTMR12, MYADML2, MYL2, MYL3, MYO7B, MYOF, MYOM2, MYOT, MYT1L, NCALD, NCCRP1, NDST4, NDUFB8, NEURL3, NFU1, NKD2, NMNAT3, NNT, NOSTRIN, NR2E3, NR2F1, NRN1L, NSG1, NTM, OAS1, OBSCN, OPN3, OPN5, OR12D3, OR4A15, OR4D11, OR6A2, OR6K3, OR6S1, OR6X1, OR8U8, OSBPL7, PADI4, PAK1, PAM, PANK1, PCLAF, PCSK1, PDE6C, PDGFA, PDIA5, PDLIM3, PEBP4, PHACTR1, PI3, PIK3R1, PIP, PIP4K2A, PITPNA, PLA1A, PLA2G4D, PLCB2, PLCH2, PLEKHB1, PLEKHG5, PLEKHG6, POLR2C, POP7, PPARGC1A, PRAMEF1, PRDM1, PRDM16, PRKAG2, PRKN, PRND, PROKR2, PROSER2, PROX2, PRRC1, PSMB2, PSMB5, PSMD6, PSTPIP1, PTP4A1, PTPRN2, PUSL1, RAD21L1, RAD52, RADIL, RAP1A, RAP1GAP2, RARA, RASAL2, RASAL3, RASL11B, RBFOX3, RBM24, RBM47, RBM4B, RBP2, REDIC1, REEP6, REM2, REST, RETNLB, RETREG1, RFFL, RFLNA, RFX4, RHBDL2, RHOU, RIMS1, RNASE1, RNF13, RNF180, ROBO4, RP1L1, RPH3AL, RPS15, RPS6KA2, RPTOR, RREB1, RRM2, RTN1, RYBP, S100A16, SAAL1, SCGB1D1, SCGN, SCN4A, SCOC, SELENOT, SEMA3D, SEMA4B, SEPHS1, SERPINA1, SERPINA6, SERPINB6, SGK1, SH2D4A, SH3RF3, SHF, SHISA4, SIX5, SKAP1, SLC25A47, SLC35F2, SLC38A7, SLC39A11, SLC44A2, SLC46A1, SLC47A2, SLC51B, SLC5A1, SLC60A1, SLC9A3, SLCO2B1, SLMAP, SLN, SMIM24, SORBS1, SORCS2, SPACA3, SPATA19, SPATA20, SPEN, SPI1, SRGAP3, SRPK2, STC1, STC2, STK10, STK24, STK32C, STOX2, SUSD2, SV2C, SYBU, SYNE1, SYNE3, SYT1, TAP1, TAP2, TBC1D14, TBCD, TCP11L1, TDRD10, TES, TFF2, TFF3, TH, TIMP2, TM4SF18, TM9SF4, TMCC3, TMEM174, TMEM26, TNFSF11, TNNT3, TOMM20L, TPM4, TPO, TPRG1, TRAM1, TRANK1, TRAPPC9, TREML1, TRIM55, TRIO, TRPM5, TSC2, TSC22D4, TSPAN10, TTYH3, URAD, USP42, VEPH1, VGLL4, VNN1, VPS18, VSIG10L, VWA3B, WNT5B, WNT8B, WSCD1, YTHDF2, ZBTB12, ZBTB20, ZC3H12D, ZKSCAN1, ZNF354B, ZNF638, ZNF844, ZNRF2

Column: 13148_2015_168_MOESM3_ESM.xlsx-MS_vs_M-Unnamed_28
Genes (248): ABR, ACER3, ACVR2A, ADCY7, ADORA2A, AGAP1, AGO2, ALX1, ANKFY1, APP, ARAP3, ARRB2, ARSA, ASCL2, AVP, BANP, BLOC1S2, BTBD9, C10orf88, C2CD2L, CACNA1D, CAMK1D, CCDC40, CCDC88C, CCND1, CCR7, CD6, CD86, CDV3, CELF4, CHLSN, CHRNB1, CLCN7, CLNK, COA6, COG1, CORO1B, CR1, CSGALNACT2, CTNNA2, CTTN, CWC25, DCK, DDAH1, DDC, DENND3, DHX36, DLGAP1, DMTN, DNAAF9, DOCK5, DRC8, DUSP3, DYNC2I1, E2F5, EFHD1, EIF3M, EMP2, EPHA3, EPHA4, FAT1, FBXO38, FGF17, FHL2, FLT3, FOXI1, FSTL1, FUBP1, FYRD1, G6PC3, GALNT1, GBX1, GFPT1, GLT1D1, GNA12, GP9, GPR37, GRB10, H4C5, HID1, HLA-DPA1, HNRNPM, HPGDS, HTR3A, HTRA3, IER3, IL12RB2, IL18BP, IL2RA, INPP5D, INTS1, IQCE, IRAK3, ITGAE, KCNS3, KCTD5, KDM8, KIAA0930, KIF13B, KLHL29, KRT1, LAPTM5, LGR6, LHPP, LMTK1, LPCAT1, LRPPRC, LRRC27, LRRFIP1, MAD1L1, MAP4K2, MARCHF8, MBP, METTL22, MGAT1, MMRN1, MPG, MRPS14, MSI2, MTMR11, MYB, MYCN, MYLK2, NAA20, NCKAP1L, NCLN, NCOR2, NDUFS6, NDUFS8, NFKBIL1, NOTCH4, NRROS, NTHL1, NWD2, OGFOD3, PACSIN1, PANX1, PAX3, PCGF6, PDE4D, PDE6D, PFKFB3, PHACTR1, PIGB, PILRB, PLAGL1, PLEK, PLEKHA2, PML, PNISR, PON3, PPFIA1, PRKAR1B, PRKCA, PRKCZ, PRKD1, PRR5L, PTPN6, PTPRU, PWWP2B, RAB3C, RAD52, RAP1GAP2, RBM33, RFFL, RFX4, RGMA, RGS10, RHOH, RNASEH2C, ROBO3, RPS29, RPS6KA2, RPS9, RPTOR, RRAD, RRN3, RSU1, SACM1L, SELENOK, SERTAD2, SEZ6, SHANK2, SKIDA1, SLC12A9, SLC27A6, SLC30A6, SLC43A2, SLC45A1, SLC51A, SLC6A6, SLC7A5, SLC9A1, SLFN12L, SLU7, SMARCC1, SMYD4, SNX20, SNX8, SOX30, SPSB4, SSH2, SYNJ2, TAF7, TAFA2, TBC1D16, TBCD, TECPR1, TECR, TFDP1, TIA1, TINAGL1, TMC6, TMEM106C, TMEM163, TMEM33, TNFAIP8, TNFSF8, TOMM6, TPD52L2, TRAPPC9, TRIM27, TRIM39, TRPM8, U2SURP, UFM1, UHRF1, USP15, UTP3, UXS1, VCPKMT, WDR20, WDR45B, WIPI2, WNT5B, ZBTB12, ZBTB22, ZDHHC14, ZFPM1, ZIM2, ZNF133, ZNF19, ZNF230, ZNF331, ZNF420, ZNF583, ZNF695, ZNFX1

Column: 13148_2015_168_MOESM7_ESM.xlsx-Sheet-Additional_file_7_Menstrual_cycle_phase_specific_genes
Genes (222): ADAM2, ADARB2, AHCYL1, AJAP1, AK1, ANKMY1, ANKRD11, ANKRD6, APOB, ARHGEF10, ARMC2, ARSG, ASB8, ATAD3A, ATF6B, ATP10A, ATP11A, AXIN1, BAD, BANP, BCL9, BIK, BRSK2, C1QC, CACNA1C, CCDC88C, CCR7, CD58, CHSY1, CILP2, CIMAP1C, CLCN7, CLPTM1L, CMIP, COL23A1, CREB5, CRISPLD2, CRTAC1, CSPG4, CTDSPL, DENND3, DIABLO, DIP2C, DOCK1, DTHD1, DTNA, EIF3B, ENTPD7, EP400, EPAS1, ESD, FAM53B, FCHO1, FGD4, FIP1L1, FLOT1, FOXK1, FOXK2, FRMD4A, FSTL1, FUCA1, GABRB3, GAS7, GLI2, GNRH2, GPR37L1, GPX1, GSE1, H1-0, HDAC4, HFE, HIPK2, HLA-DOA, HSPA12A, HTRA1, IFT38, IGFBP4, IGFBP6, IL10RB, INPP5A, ITGAE, KCNK1, KCNN3, KCNQ1, KIAA1671, LAMB2, LDHA, LDLRAD3, LHPP, LIF, LIMS2, LIPC, LPAR2, LRRC59, LTBP1, LZTS2, MACROD1, MACROH2A2, MAD1L1, MAN1C1, MAN2B2, MAP3K20, MGMT, MIB2, MPDU1, MPO, MSRA, MYT1L, NAGPA, NCALD, NCAM1, NCOR2, NDUFV1, NENF, NFASC, NFIC, NMUR1, NPTX2, NR2F6, NUAK1, NUMA1, OBSCN, PCNX3, PDLIM3, PIEZO1, PIMREG, PLEKHA7, PLXNA4, POMT2, PRF1, PRKCZ, PRPF8, PRR12, PTPN6, PTPRN2, PVR, PWWP2B, QPRT, QTGAL, RAB11FIP1, RAB11FIP3, RAB37, RAB3IL1, RADIL, RARA, RASA3, RASSF2, RBFOX2, RBM24, RCVRN, RFC2, RHOBTB1, RIMBP2, RNPEPL1, RPL22, RPTOR, RTN3, SATB2, SCN4A, SCN5A, SCNN1A, SDF4, SDK1, SECTM1, SEPHS1, SHANK2, SHC2, SKI, SLC12A6, SLC22A12, SLC38A10, SLC49A4, SLC5A2, SLC9D1, SLFN12L, SMOC2, SORCS2, SPEF1, SPIDR, SPTBN1, SRF, SRGAP3, ST3GAL1, STOM, SYNGR1, SYNPO, TACC1, TBC1D14, TBCD, TGIF1, THAP4, THEMIS, TIPE1, TMCC2, TMEM131, TMEM132C, TMEM25, TMTC4, TNF, TNFRSF21, TNS3, TRAF4, TRAPPC9, TRARG1, TRIL, TRIM27, TRIM42, TSPAN32, TSPAN4, TSPAN9, TTBK1, UBAC2, UNC5A, USP44, VWA5B2, YPEL3, ZBTB12, ZFP2, ZFPM1, ZFPM2, ZFYVE28, ZNF668

Column: 13148_2015_168_MOESM7_ESM.xlsx-Sheet-Unnamed_1
Genes (221): ADAM2, ADARB2, AHCYL1, AJAP1, AK1, ANKMY1, ANKRD11, ANKRD6, APOB, ARHGEF10, ARMC2, ARSG, ASB8, ATAD3A, ATF6B, ATP10A, ATP11A, AXIN1, BAD, BANP, BCL9, BIK, BRSK2, C14orf93, C1QC, CACNA1C, CCDC88C, CCDC9B, CCR7, CD58, CHSY1, CILP2, CIMAP1C, CLCN7, CLPTM1L, CMIP, COL23A1, CREB5, CRISPLD2, CRTAC1, CSPG4, CTDSPL, DENND3, DIABLO, DIP2C, DOCK1, DTHD1, DTNA, EIF3B, ENTPD7, EP400, EPAS1, ESD, FAM53B, FCHO1, FGD4, FIP1L1, FLOT1, FOXK1, FOXK2, FRMD4A, FSTL1, FUCA1, GABRB3, GAS7, GLI2, GNRH2, GPR37L1, GPX1, H1-0, HDAC4, HFE, HIPK2, HLA-DOA, HSPA12A, HTRA1, IFT38, IGFBP4, IGFBP6, IL10RB, INPP5A, ITGAE, KCNK1, KCNN3, KCNQ1, KIAA1671, LAMB2, LDHA, LDLRAD3, LHPP, LIF, LIMS2, LIPC, LPAR2, LRRC59, LTBP1, LZTS2, MACROD1, MACROH2A2, MAD1L1, MAN1C1, MAN2B2, MAP3K20, MGMT, MIB2, MPDU1, MPO, MSRA, MYT1L, NAGPA, NCALD, NCAM1, NCOR2, NDUFV1, NENF, NFASC, NFIC, NMUR1, NPTX2, NR2F6, NUAK1, NUMA1, OBSCN, PCNX3, PDLIM3, PIMREG, PLEKHA7, PLXNA4, POMT2, PRF1, PRKCZ, PRPF8, PRR12, PTPN6, PTPRN2, PVR, PWWP2B, QPRT, QTGAL, RAB11FIP1, RAB11FIP3, RAB37, RAB3IL1, RADIL, RARA, RASA3, RASSF2, RBM24, RCVRN, RFC2, RHOBTB1, RIMBP2, RNPEPL1, RPL22, RPTOR, RTN3, SATB2, SCN4A, SCN5A, SCNN1A, SDF4, SDK1, SECTM1, SEPHS1, SHANK2, SHC2, SKI, SLC12A6, SLC22A12, SLC38A10, SLC49A4, SLC5A2, SLC9D1, SLFN12L, SMOC2, SORCS2, SPATA31H1, SPEF1, SPTBN1, SRF, SRGAP3, ST3GAL1, STOM, SYNGR1, SYNPO, TACC1, TBC1D14, TBCD, TGIF1, THAP4, THEMIS, TIPE1, TMCC2, TMEM131, TMEM132C, TMEM25, TMTC4, TNF, TNFRSF21, TNS3, TRAF4, TRAPPC9, TRARG1, TRIL, TRIM27, TRIM42, TSPAN32, TSPAN4, TSPAN9, TTBK1, UBAC2, UNC5A, USP44, VWA5B2, YPEL3, ZBTB12, ZFP2, ZFPM1, ZFPM2, ZFYVE28, ZNF668

Column: 13148_2015_168_MOESM7_ESM.xlsx-Sheet-Unnamed_2
Genes (218): A4GALT, ADAM2, ADARB2, AHCYL1, AJAP1, AK1, ANKMY1, ANKRD11, ANKRD6, APOB, ARHGEF10, ARMC2, ARSG, ASB8, ATAD3A, ATF6B, ATP10A, ATP11A, AXIN1, BAD, BANP, BCL9, BIK, BRSK2, C1QC, CACNA1C, CCDC88C, CCR7, CD58, CHSY1, CILP2, CIMAP1C, CLCN7, CLPTM1L, CMIP, COL23A1, CREB5, CRISPLD2, CRTAC1, CSPG4, CTDSPL, DENND3, DIABLO, DIP2C, DOCK1, DTHD1, DTNA, EIF3B, ENTPD7, EP400, EPAS1, ESD, FAM53B, FCHO1, FGD4, FIP1L1, FLOT1, FOXK1, FOXK2, FRMD4A, FSTL1, FUCA1, GABRB3, GAS7, GLI2, GNRH2, GPR37L1, GPX1, H1-0, HDAC4, HFE, HIPK2, HLA-DOA, HSPA12A, HTRA1, IFT38, IGFBP4, IGFBP6, IL10RB, INPP5A, ITGAE, KCNK1, KCNN3, KCNQ1, KIAA1671, LAMB2, LDHA, LDLRAD3, LHPP, LIF, LIMS2, LIPC, LPAR2, LRRC59, LTBP1, LZTS2, MACROD1, MACROH2A2, MAD1L1, MAN1C1, MAN2B2, MGMT, MIB2, MPDU1, MPO, MSRA, MYT1L, NAGPA, NCALD, NCAM1, NCOR2, NDUFV1, NENF, NFASC, NFIC, NMUR1, NPTX2, NR2F6, NUAK1, NUMA1, OBSCN, PCNX3, PDLIM3, PIMREG, PLEKHA7, PLXNA4, POMT2, PRF1, PRKCZ, PRPF8, PRR12, PTPN6, PTPRN2, PVR, PWWP2B, QPRT, QTGAL, RAB11FIP1, RAB11FIP3, RAB37, RAB3IL1, RADIL, RARA, RASA3, RASSF2, RBM24, RCVRN, RFC2, RHOBTB1, RIMBP2, RNPEPL1, RPL22, RPTOR, RTN3, SATB2, SCN4A, SCN5A, SCNN1A, SDF4, SDK1, SECTM1, SEPHS1, SHANK2, SHC2, SKI, SLC12A6, SLC22A12, SLC38A10, SLC49A4, SLC5A2, SLC9D1, SLFN12L, SMOC2, SORCS2, SPEF1, SPTBN1, SRF, SRGAP3, ST3GAL1, STOM, SYNGR1, SYNPO, TACC1, TBC1D14, TBCD, TGIF1, THAP4, THEMIS, TIPE1, TMCC2, TMEM131, TMEM132C, TMEM25, TMTC4, TNF, TNFRSF21, TNS3, TRAF4, TRAPPC9, TRARG1, TRIL, TRIM27, TRIM42, TSPAN32, TSPAN4, TSPAN9, TTBK1, UBAC2, UNC5A, USP44, VWA5B2, YPEL3, ZBTB12, ZFP2, ZFPM1, ZFPM2, ZFYVE28, ZNF668
